Source: Rummagene, which extracts columns of genes from supplementary tables. Genes are given as human symbols even where the study used another organism, and not in the table's order.

Genes (9): ANKRD36 GABRB1 GYPB MUC19 NOTCH2 NREP OR4C45 PRIM2 SLC4A10
Column: 40168_2018_611_MOESM4_ESM.xlsx-4-Unnamed_3
Caption: coverage (dp) = 2, minimum number of samples = 50 (Fig. 6a, Additional file **4**)  Host genetic variations and the esophageal microbiome. (XLSX 59 kb)

Paper: PMC6297961
